Paper: PMC5356478
Gene lists read by software from the paper's tables and supplementary files (Rummagene). Names were converted to human gene symbols, whatever the organism studied; row order is not kept.

Column: peerj-05-3078-s002.docx-0-Gene_symbol
Caption: top 10 up- and down-regulated DEGs were obtained and their interactions were shown in **Table S2**  The DEGs interacted with the top 10 up- and down-regulated DEGs in RANA: not applicable; DEGs: differentially expressed genes; RA: rheumatoid arthritis. The predicted proteins of TRD, POU6F1 and CA5A were not available in the BioGRID database and were not shown in Table S2  Click here for additional data file
Genes (17): ATF6B, CD47, EIF5B, LCK, LCOR, MAT2A, NR5A1, NSA2, PFKFB3, RBFOX2, SAR1A, SERBP1, SIK3, TARS1, TCOF1, TNK1, WIPF1
